Source: Rummagene, which extracts columns of genes from supplementary tables. Genes are given as human symbols even where the study used another organism, and not in the table's order.

Genes (170): IDH2, FGFR3, MAP2K1, FOXL2, LAMA2, ERBB3, ERBB4, FANCA, INPP4B, FH, IRS2, CDKN1B, NRAS, CDKN1A, FLT4, FLCN, EIF1AX, CYLD, CEBPA, B2M, FANCF, CCND3, CHEK2, ERCC3, CHEK1, AURKA, AXIN2, GATA3, BTK, KIT, IFNGR1, CDH1, ACVR1B, FAT2, IFNG, AKT2, HRAS, FAS, IDH1, APC, AMER1, CCND2, JAK3, HGF, AURKB, CTNNB1, ERCC4, FANCG, BRD4, FANCL, PDGFRA, PIK3CB, EMSY, NTRK1, IGF1R, ROS1, PIK3CA, CREBBP, NTRK3, ERCC1, AXIN1, CUL3, CBL, CDK8, CCND1, FBXW7, EPCAM, EPAS1, BRCA2, BCL2, FGF4, FUBP1, BCL2L1, BRIP1, ARID1B, CBFB, BMPR1A, GRM3, EPHA2, JUN, ABRAXAS1, HOXB13, EPHB6, GNAQ, RET, EZH2, FGFR1, ATR, EP300, CDC73, CASP8, ERG, ERRFI1, RAF1, ATM, ARAF, EGFR, EXT2, CDK12, CDK4, GNA11, CSF1R, MET, EXT1, FANCD2, FLT3, ARID2, CRKL, FOXA1, FANCM, ALK, BRAF, BRCA1, ABL1, TP53, GRIN2A, BLM, IKZF1, BCOR, CDK6, PTEN, JAK1, FAT1, CDKN2B, GNAS, ASXL1, DDR1, HNF1A, EPHB1, ERBB2, CARD11, CCNE1, EPHA5, IKBKE, AXL, FGFR4, FGF19, CTCF, IL7R, DDR2, CIC, KRAS, BAP1, FLT1, MTOR, DICER1, CDKN2C, IRF2, DAXX, JAK2, DNMT3A, FANCE, HDAC1, CTNNA1, FANCC, CD274, ESR1, AKT3, ERCC5, ATRX, ARID1A, CDKN2A, EPHA3, DOT1L, GALNT12, FOXP1, AR, BARD1, FGFR2, FGF3
Column: 12859_2025_6252_MOESM3_ESM.docx-0-AKT1

Genes (169): CD22, BBC3, AHNAK, CCNA1, CDH11, CADM2, CD5L, CCT5, ADCY1, WT1, STK11, TSC1, KNSTRN, SUFU, SOCS1, ANKRD30A, TSHR, CHD1L, SOX9, SRC, CD33, BCL6, CALR, BNC2, APEX1, ABL2, ARAP3, XRCC2, TGFBR2, ASH1L, SMAD4, CBLB, ANK3, RAD52, SOX2, ARID5B, ASMTL, ARFGEF2, BCL10, TMEM127, BIRC3, ADAMTS5, ANKRD11, SDHA, BRSK1, U2AF1, TOP1, TBX3, ABCC2, SMAD2, CDA, SPOP, CHD1, C8orf34, SETD2, VEGFA, ACIN1, AMOT, WRN, BTLA, SHH, ARFGEF1, CASP1, CBR3, RICTOR, BRWD1, SDHAF2, BAZ2B, ABCC1, SLX4, BCL11A, BBS9, ABCA13, RPTOR, CCT6B, RBM10, CCT3, C1QA, LRTM3, ARNT, SDHB, XPO1, SDHC, RINT1, AFF3, SF3B1, SERPINB4, ATP11B, TOP2A, ATP1A1, CCNB3, BCORL1, STAG2, CBR1, CDH18, SUCLG1, ASXL2, ADAM29, TET2, CASQ2, RNF43, ACTG2, SMAD3, ANKRD30B, C1S, SYK, BCR, ASPM, BUB1, CACNA1E, ACTG1, APOBEC3B, BCL3, SI, ARHGAP29, C3orf70, RUNX1, ACVR2A, NUTM1, BCL2L11, SMARCB1, RARA, SERPINB3, TNFAIP3, TMPRSS2, CDK13, TSC2, CAMTA1, RAD54L, AKAP9, ACVRL1, SMO, BCL11B, L3MBTL1, AFF1, BCAS1, ALB, ABCC11, RECQL, RECQL4, SMARCA4, STAT3, ACACA, ASTN1, BMPR2, ABCG2, ARHGAP35, AFF2, ASCL4, ATIC, ATP12A, ABCB1, RB1, ANGPT1, LSMEM1, ARID4B, CHD4, TCF7L2, SDHD, ZMAT3, RHOA, CD74, BCL9, BCL2A1, ATP2B3, ACTB, VHL, TNFRSF14, BPTF
Column: 12859_2025_6252_MOESM3_ESM.docx-0-RAD51D

Genes (168): H2BC11, H1-2, H3C7, IRF4, ELF3, HLA-B, H3-4, FNDC4, IRF6, HSP90AB1, GIGYF1, HOXA9, COL26A1, FXR1, H3C3, HSD3B1, FRMPD4, H2AC17, GSTM5, IGF2, IFITM3, HDAC9, F8, GRB7, H3-3A, FGF6, FAM131B, H2BC5, FMN2, IL21R, H3-5, IL6ST, GATA1, FAP, JARID2, EPS15, GSTP1, INPPL1, HSPA8, GPX1, FLG, H3C2, GKN2, GPS2, GPC3, INPP4A, FCGR2B, HLA-C, HLF, ITSN1, EPOR, HEY1, FAT4, GMPS, FLI1, IKZF2, GNA13, HCLS1, GNG2, HNRNPDL, FCRL4, FGF12, IRS1, FZD1, H1-3, HSPH1, EPHB4, BRINP3, IGF1, EML4, INHBA, ITGB3, IMPG1, EPHA4, H2BC17, GABRA6, HSPD1, HDAC4, GAB2, EPPK1, GLI1, IGF2R, FGF10, IGLL5, H2AC11, ELN, ADGRA2, H3C10, FCGR1A, EPC1, FOXO1, ZNF804B, HOXD13, HOXC13, FN1, HCN1, IL6, ETV1, ETV5, FCGR2A, TENT5C, ZC3H11A, HOXA3, GUSB, FCGR3A, INSR, GFRAL, FOXQ1, H3C11, ING1, ERCC2, EPHA7, HSP90AA1, ZNF521, EIF4G3, FAT3, GLI3, H3C4, GSK3B, EZR, HMCN1, EPHA1, H3-3B, CILK1, EWSR1, FOXO3, H4C9, EPHB2, ELMO1, FOXA2, FASLG, H1-4, ETS1, ESR2, FLNC, ID3, FUS, H2AC16, FGF14, HNF1B, ITK, ERBIN, IL10, FYN, IKZF3, HOXA11, ZNF750, GATA2, FGF23, HECW1, H3C8, IL1RAPL1, ZNF638, GLI2, H2BC12, HLA-A, FAM135B, GLB1L3, ELF1, SYNCRIP, ICOSLG, H2AC6, HOXD11, G3BP1, G3BP2, HOXA13, EME2, ETV6
Column: 12859_2025_6252_MOESM3_ESM.docx-0-EIF4A2

Genes (170): PTPRB, RUNX1T1, PTPRK, BRD3, NR2F2, OPCML, PSMB5, PRKAA1, PTGS2, OBSCN, PIK3C3, SVEP1, SLC67A1, RIT1, ROBO1, PRX, PCSK7, PPM1D, SH2B3, SEMA3A, SFPQ, SPTA1, NUP93, PGR, PLCB1, PLCG2, PNRC1, RPS6KB2, SMC1B, POU2AF1, RGS3, PTPN2, PIM1, SLIT1, SMARCE1, SPEN, RHEB, SGCZ, PABPC3, PC, SLC1A2, PSG2, NUP107, PLAG1, PRKCB, ROBO3, PIK3C2B, PDE4DIP, PSIP1, PLCG1, SOS1, PCSK6, RBL1, SLC22A2, SEMA6A, SIN3A, RAD54B, RPGR, NOTCH4, SETBP1, NUP98, SPRR3, OGDH, PER1, NQO1, BRD2, SOX17, OR11G2, PHF1, PTPRS, PDGFB, SNCAIP, PAG1, RFC1, SBDS, RSPO3, SH2D1A, NRP2, SH3PXD2A, OR2T4, SEC31A, SLC22A3, SNTG1, PHF6, OMD, NTM, RAB35, RHOT1, PLXNA1, PIK3C2G, POM121L12, PREX2, RASA1, RNASEL, ROCK1, SGK1, PKHD1, RAD21, PLXNB2, P2RY8, SMC1A, PAX7, RYR1, SLCO1B3, NR4A2, ROBO2, REL, PRRX1, NRG1, PTGS1, OR4C6, RSPO2, NR1I2, NUP210, PPP1R17, PKD1L2, SLC34A2, PTPN13, RASGRP1, PIK3C2A, PRDM16, SMARCD1, RPS6KB1, PRKCI, SETDB1, NRXN1, RAC2, PASK, PCDH18, PAK1, PAK3, PRKDC, PSMB1, PAX3, SLC22A16, NUMA1, PTPRT, SOX10, SDC4, SF1, RUNX2, SF3A1, PRF1, PDILT, P4HB, PTPRO, SPSB4, POM121, PTPRU, PLK1, SCUBE2, SLIT2, POLQ, PPP6C, RHOH, SLC16A1, SEMA3E, NOS3, PABPC1, OR5L2, OR4A15, RXRA, RANBP2, SNX29, RYR2, SOD2, OR6F1, PDCD11, SERPINA7, RELN
Column: 12859_2025_6252_MOESM3_ESM.docx-0-NOD1

Genes (167): KRTAP5-5, MSH4, MDC1, RAD51C, PARP1, MMP11, PIK3R2, MEN1, MUC5B, XRCC1, PIK3R1, MIB1, DOCK7, LATS2, KMT2D, PAX5, NOTCH3, MAD1L1, PRKAR1A, MAGI2, MCC, LRP6, KDM2B, NKX2-1, DRGX, KCNJ5, KMT2A, MST1R, EED, MAML3, NOTCH2, PRDM1, RAD51, LCP1, MRE11, MYC, LRRK2, MAP2K4, LPP, PBRM1, DYSF, KAT6B, EIF2AK3, WNT5A, PDCD1, MAML2, MNDA, DOCK2, MTHFR, KAT6A, MRTFA, MSN, KEL, NF1, MLLT3, PIK3CG, MAX, MACF1, LZTS1, PRKN, MAPK1, MLH3, XPC, MYCN, MSH6, POLD1, LRP4, MAP3K13, KEAP1, PTPN11, E2F3, PTCH2, MYCL, PTCH1, KLK1, LRP1B, ZNF384, MGA, LRP5, MSH3, KIF5B, POLE, NFE2L2, MIOS, MEF2B, PALB2, NF2, WNK1, MMP2, ECT2L, WWP1, MPL, LATS1, MAP3K1, NFKBIA, NOTCH1, LEF1, DTX1, DPYD, KLF4, LRP2, XRCC3, MDM4, MTRR, RAC1, EGR3, KDR, KDM5C, XIAP, MED12, MYD88, PDCD1LG2, WWOX, MNX1, MAF, MS4A1, NCOR1, PMS1, MECOM, MAP2K2, MN1, MSH2, EBF1, RAD50, MEF2C, NSD1, DNM2, MSR1, WWP2, MUTYH, MAPK3, MDM2, DUSP22, PCK1, MCM3, PTPRD, DNMT3B, KDM5A, ADGRL2, WSCD2, EIF3A, LYN, NTRK2, RAD51B, MCL1, LRRC7, DNMT1, PDGFRB, KDM6A, PMS2, NPM1, MLH1, LIFR, NBN, AGO3, EGFL7, MITF, LGALS8, KCNQ2, KMT2C, DNAJB1, NTHL1, POT1, PPP2R1A, KALRN, KLHL6, EEF1A1
Column: 12859_2025_6252_MOESM3_ESM.docx-0-PDK1

Genes (168): YAP1, ZNF217, COPS2, TNFSF11, ZFP36L1, TFE3, CRTC1, CHD6, MYO3A, COL5A2, SRD5A2, SUZ12, TUBB3, TXNIP, TNN, WDTC1, TYR, VEZF1, TFDP1, USP6, CSF1, CSMD3, TBX15, TRRAP, TERT, DNAH6, TCF3, MYOD1, VIM, TRIM58, NSD2, KMT2C, NCK1, VTCN1, CHN1, TRAF2, COL1A1, STAT1, CLTC, TRAF7, CYP3A5, DDX3X, CTLA4, NCSTN, CNOT4, SRSF7, CSNK1G3, NKX3-1, TLX3, ZC3H11A, NFE2L3, WASF3, TPM3, TPR, CIITA, DCC, TENM3, NAP1L1, DHX35, CRLF2, CYP2A13, TRIM24, TCL1A, ZFP36L2, TSHZ3, TYMS, DIS3L2, STAG1, UPF3B, SUCLG2, CYP2C8, USP8, NCF4, CXCR4, DDX5, TUSC3, NCAM2, TLR4, CLSPN, CNTN5, TTF1, CYP1A1, TP53BP1, CNTNAP1, CUX1, CTNND1, KMT2B, TAF15, ZFPM2, CTNNA2, WDR90, DHX9, CSNK1A1, TP73, TCF12, CYP2D6, DLC1, TP63, DMD, TSHZ2, ELOC, CLP1, TRPC5, TGFBR1, TUBA3C, WIPF1, COL5A3, USH2A, TEC, NCF2, NCOR2, TAF1L, CNTN1, NCOA3, DEK, SULT1A1, ZBTB16, SRGAP1, CHD9, CHFR, SRGAP3, TLL2, CHI3L1, CNTNAP5, TRIO, UBR5, THBS2, COL2A1, NSD3, TCF4, TBX22, NLRC3, MYH9, TAF1, UBE2D2, CYBA, TET1, CLDN18, ELAC2, NFATC4, CYP3A4, DIAPH1, TMEM132D, NCOA4, CPS1, TAL1, TFDP2, SYNE1, CYP19A1, TLE1, CNOT3, CSMD1, UGT1A1, UMPS, SRSF2, TBL1XR1, CDH23, CRNKL1, YY1AP1, TJP1, NDUFA13, MYH14, COL5A1, NAV3, CYP1B1, ZIC3, CHD8, CSF3R
Column: 12859_2025_6252_MOESM3_ESM.docx-0-MYH11

Paper: PMC12506407
